Source: Rummagene, which extracts columns of genes from supplementary tables. Genes are given as human symbols even where the study used another organism, and not in the table's order.

Genes (58): NR2C1, HIC2, ATF4, NFYA, NFIA, LIN28B, BCL11A, EHMT1, EED, NR2F2, SIRT1, MYB, RBBP4, SPOP, IGF2BP1, VHL, EIF2AK1, EHMT2, ERF, ZBTB7A, CHTOP, LYAR, NFIX, RBM12, CHD4, NONO, MBD2, HBD, ZNF410, WDR5, POGZ, HBG1, PTEN, SOX6, NFYC, DNMT1, BAP1, BCL2L1, PUM1, EZH2, GATAD2A, BMI1, HIF1A, HBZ, JAZF1, HDAC2, NR2C2, HBB, HBA1, PRMT5, CUL3, MTA2, HDAC1, TEAD4, KLF1, KDM1A, NFYB, HBE1
Column: HEM3-8-e139-s002.xlsx-Table_S2-ENSEMBL_ID

Genes (56): WDR5, NR2F2, EHMT1, JAZF1, DNMT1, ATF4, CUL3, PRMT5, HBB, KDM1A, RBBP4, HBD, HDAC1, SIRT1, GATAD2A, CHTOP, MYB, ERF, NFIX, ZBTB7A, PUM1, EED, KLF1, RBM12, EZH2, HIC2, EHMT2, MTA2, HDAC2, VHL, HIF1A, SOX6, NFYB, NFYC, MBD2, HBE1, POGZ, HBZ, SPOP, LIN28B, ZNF410, NR2C1, NFIA, BAP1, LYAR, BMI1, TEAD4, NONO, CHD4, NR2C2, BCL2L1, NFYA, PTEN, EIF2AK1, BCL11A, IGF2BP1
Column: HEM3-8-e139-s002.xlsx-Table_S2-Symbol

Paper: PMC11302795
